Source: Rummagene, which extracts columns of genes from supplementary tables. Genes are given as human symbols even where the study used another organism, and not in the table's order.

Genes (8): MAFA, PCNA, PDX1, GAPDH, INS, ITGA11, ACTB, CLEC11A
Column: supplementary_material.pdf-1-Gene_name
Caption: Supplementary Material

Paper: PMC10326638
